Paper: PMC5372551
Source: Rummagene, which extracts columns of genes from supplementary tables. Genes are given as human symbols even where the study used another organism, and not in the table's order.

Column: ijms-18-00535.nxml--Gene
Caption: statistically significant hyper-methylation in serrated cancer are: GSG1L, MIR4493, NTNG1, MCIDAS, ZNF568, and RERG (**Table 3**)  Differentially Methylated Regions (DMRs) in Garcia-Solano et al. [15] serrated tumors vs. normalStartGSG1LMIR4493NTNG1MCIDASZNF568RERG
Genes (5): GSG1L, MCIDAS, NTNG1, RERG, ZNF568
